Paper: PMC7371012
Gene lists read by software from the paper's tables and supplementary files (Rummagene). Names were converted to human gene symbols, whatever the organism studied; row order is not kept.

Column: ns-02-ns20170181.nxml--Ensembl_gene_ID
Caption: transcriptional regulator of BMP-Smad signalling [35,36] that controls neurite growth in mDA neurons [37] (**Table 2**)  Experimentally validated targets of hsa-miR-181a with roles in BMP/GDF signallingBMPR2ACVR2ASMAD1SMAD5ZEB2STAT3
Genes (5): STAT3, SMAD5, BMPR2, SMAD1, ACVR2B

Column: ns-02-ns20170181.nxml--Symbol
Genes (6): ACVR2A, STAT3, SMAD1, BMPR2, SMAD5, ZEB2
